Gene lists read by software from the paper's tables and supplementary files (Rummagene). Names were converted to human gene symbols, whatever the organism studied; row order is not kept.

Genes (5): BCL10 MBP SIAH1 SNRPN ST8SIA1
Column: gm320-S1.XLSX-Sheet1-Unnamed_12
Caption: criteria enabled us to exclude haplotypes that are shared by patients of either family **1**  Additional file 1The results of all six different Haplous analyses performed on lymphoma families. If the analysis produced more than 10 hits longer than 30 SNPs, only the 10 highest scoring shared haplotypes (SHs) are shown. The number of heterozygous SHs (hetSHs) and homozygous SHs (homSHs), the region boundaries, and the individuals who share the haplotype are also shown. Ensembl release 59 was used as the reference build. The codes for individuals in families 1 to 3 are the same as in Figure 3. Separately depicted SHs can partially overlap as affected individuals can share different parts of the haplotype within a region  Click here for file

Paper: PMC3446271
